Paper: PMC8789806
Gene lists read by software from the paper's tables and supplementary files (Rummagene). Names were converted to human gene symbols, whatever the organism studied; row order is not kept.

Column: 41467_2022_28137_MOESM6_ESM.xlsx-Fig_1D-Unnamed_1; 41467_2022_28137_MOESM6_ESM.xlsx-Supp_Fig_3B-Unnamed_1
Genes (10): ADSL, SLITRK1, KATNA1, KNL1, RAD52, OSBP, LYPLA1, SSH2, C3, PIGZ
